Paper: PMC11699370
Source: Rummagene, which extracts columns of genes from supplementary tables. Genes are given as human symbols even where the study used another organism, and not in the table's order.

Column: main.nxml-Table_2-Locus
Genes (20): ANGPTL3, ANGPTL4, AOC1, CCND2, CETP, EXOC6, GCHFR, GNAS, GTF2IRD1, HERPUD1, KLF14, LPL, MAP1A, MLXIPL, NRIP1, SLC22A1, STARD3, TM6SF2, TRIB1, VEGFA
